Paper: PMC8210668
Gene lists read by software from the paper's tables and supplementary files (Rummagene). Names were converted to human gene symbols, whatever the organism studied; row order is not kept.

Column: fonc-11-668151.nxml--Mutated_genes
Caption: histological characteristics (49, 50). By comparing the mutant spectra of EOVC and EC ( **Table 2**)  Summary of most common molecular alterations in EOVC and EEC(50-60)ARID1ATP53PTENPIK3CAKRASCTNNB1MMRPOLEFBXW7SOX8PPP2R1AERBB2
Genes (12): ARID1A, CTNNB1, ERBB2, FBXW7, KRAS, MRC1, PIK3CA, POLE, PPP2R1A, PTEN, SOX8, TP53
